Paper: PMC11792336
Gene lists read by software from the paper's tables and supplementary files (Rummagene). Names were converted to human gene symbols, whatever the organism studied; row order is not kept.

Column: 12864_2025_Article_11230.nxml-Table_2-Gene
Genes (5): RPS2, SDHC, RPS19, RPS14, RPS11
